Gene lists read by software from the paper's tables and supplementary files (Rummagene). Names were converted to human gene symbols, whatever the organism studied; row order is not kept.

Genes (9): ABCB11, ABCC1, ABCC2, ABCG2, SLC22A2, SLC22A8, SLC47A1, SLC47A2, SLCO1B3
Column: fphar-16-1498945.nxml-TABLE_1-Transporters

Genes (10): ACHE, ADRA2A, DRD1, EDNRA, HRH1, KCNH2, OPRM1, PTGS1, PTGS2, SLC6A3
Column: Table3.xlsx-Target_list_for_2D_evalaution-Unnamed_1

Genes (12): ABCB1, ABCB11, ABCC1, ABCC2, ABCG2, SLC22A2, SLC22A6, SLC22A8, SLC47A1, SLC47A2, SLCO1B1, SLCO1B3
Column: Table1.xlsx-Sheet2_2-Unnamed_2

Genes (7): ABCB11, ABCG2, SLC22A8, SLC47A1, SLC47A2, SLCO1B1, SLCO1B3
Column: Table1.xlsx-Sheet2_2-Unnamed_4

Paper: PMC11896873
